Paper: PMC8961331
Source: Rummagene, which extracts columns of genes from supplementary tables. Genes are given as human symbols even where the study used another organism, and not in the table's order.

Column: fcell-10-846723.nxml--Target
Caption: TGF-β signaling also regulates other components in the glycolytic pathway (Figure 2; **Table 1A**)  TGF-β-induced metabolic changesA. Glucose metabolismGLUT1HK2PFKFB3PKM2PDCFumaraseCOX IVCOX IATP synthaseG6PC3B. Lipid metabolismSCDFASNSPHK1ASAH1SHIPCYP24A1CeramideCeramide ↓Lipid dropletFatty acids storage ↑C. Amino acid metabolismP4HA3GLS1Glutaminolysis ↑ARG1Polyamine and proline synthesis ↑IDO1Moonlighting effectATF4SLC3A2P5CS, PYCR1/2D. Redox, polyamine and other aspects of cell metabolismNOX4GlutathioneODC1AMD1PutrescinePutrescine ↑SpermidinePNPO
Genes (22): AMD1 NOX4 SLC2A1 P4HA3 PFKFB3 ODC1 SPHK1 SLC3A2 GLS INPP5D ARG1 HK2 CYP24A1 FASN ASAH1 PKM IDO1 ATF4 SCD PDC PNPO G6PC3
